Paper: PMC8024199
Gene lists read by software from the paper's tables and supplementary files (Rummagene). Names were converted to human gene symbols, whatever the organism studied; row order is not kept.

Column: 41375_2020_1011_MOESM5_ESM.xlsx-Mutations_of_BP-CML_cohort-Gene_refGene
Caption: Supplemental dataset 4
Genes (238): ALDH3B1, GUCY2D, GREB1, SERPINF2, GSDMB, PCDH15, IL16, MFN2, SERINC4, DAZL, MRPS2, SP110, OR2G3, GAS2L2, TMEM132E, LGI4, ZNF367, ALDOC, CRACD, PTPRS, CALHM5, MLEC, GABRA5, MESD, VPS50, USP24, CNGA2, BCOR, FBN1, SMARCC2, HIPK2, KLHL34, HAND2, PTPRT, HIP1R, FAM193A, VIRMA, ARID2, KRT3, LRRC41, ADAMTSL3, PRKG2, L1TD1, FAAP20, SPAG1, KDM2A, EVC, TUBB4A, TERF1, JAK3, MINDY2, ITGA9, NFAT5, SLC4A3, PASD1, NEXMIF, FLT3LG, CCDC33, MAPK1, RPA3, TRPM1, KCTD17, LMTK3, SOX1, PDE11A, CEP72, NOS3, ENTPD4, FGD1, BRDT, ASPM, NMUR2, OBSCN, DPPA4, HTT, MTFR1, ATP2C2, HJURP, TFAP2D, N4BP2L1, USP34, ARAF, PLCH2, BRD9, CPNE9, TMEM161A, LRRC75B, ZBTB8B, CEP112, RABGAP1, PIK3R5, ZCWPW2, SEC24A, OR4Q3, PTPRJ, IL1R1, SAPCD2, XCR1, NXF1, TMEM248, GNL3L, PHF6, DNAJB8, PTBP1, GATAD1, LRFN5, PMEPA1, OR11H12, PNPLA4, SP9, AHDC1, TMCC1, SYNE2, PPP1R10, RERE, FAM133A, PRAF2, KCNH3, KCNA4, SLC30A5, KRT75, IQGAP1, IFFO2, PDPN, GGT5, ICAM1, ATRN, ABL1, BCORL1, NRDE2, PTAFR, MFF, SEC14L4, PKD2L2, CNTNAP3B, NBPF9, CABP5, SCUBE2, FOXR2, COASY, HRC, FBLN2, CHRNA7, FSIP2, DNAH8, VPS13B, SETD2, DIP2A, ATP8B2, SPTBN2, RALBP1, MYOF, PHF8, LRP1B, SLC19A2, ADGB, RYR3, KMT2D, GFM1, SHANK3, ATP6AP1, CEP63, LMOD2, FOXC1, BTBD7, CFAP299, SLTM, ADCY8, B3GAT1, KLHL27, TMEM126B, ZCCHC10, GDF9, BAG5, PRICKLE1, TOX4, CSPP1, DOT1L, EIF3J, CYP26B1, SUPT6H, PCDH10, C2CD2, MAPKAPK3, ARHGEF2, PUM2, NOS1AP, TOB1, PLXNB3, APBA1, KIAA1549, SMARCAD1, ESRRG, H2BW2, TMEM250, TAF3, STAB1, SNX1, PGBD5, EMC7, GIGYF2, VEZT, SMYD5, SLC39A11, DNAH9, TENT4A, C3, FAM171B, RUNX1, LPAR1, HUWE1, THOC7, JUN, CUL4B, PHLDA1, GXYLT1, FGGY, NOB1, TXLNG, ANKRD31, TRIO, RORA, CENPB, MYH15, KIF19, GATA2, GRIK5, CSNK1G3, SRCAP, CD163L1, HDAC2, TMEM127, FAF2, ABCA6, OR8H1, EVC2, SKIDA1, TNFRSF13C

Column: 41375_2020_1011_MOESM5_ESM.xlsx-Mutation_in_matched_samples-Gene_refGene
Caption: Supplemental dataset 4
Genes (61): AHDC1, NCOA3, HJURP, MFF, WASF3, KLF7, THADA, C3, TMEM161A, EZH2, RERE, ATRN, SKIDA1, MYH7B, PTPRT, PLCH2, NUP50, SETD1B, RMDN2, SPTBN2, NRXN2, GATA2, FBN3, RUNX1, NOG, NBPF9, PTPRJ, PDE11A, GXYLT1, TFAP2D, KIAA1549, MSH6, PHLDA1, STAB1, MUC2, ALDH3B1, NEXMIF, RELT, BMPER, CREB1, C20orf144, ZNFX1, CFAP299, ABL1, FOXR2, FBLN2, IL1R1, TCTN3, GSDMB, ABCA6, COL3A1, DOT1L, KIF19, SCCPDH, MRPS2, BMP2K, DNAJB8, CPEB1, PLXNB3, C7orf25, BAG5

Column: 41375_2020_1011_MOESM5_ESM.xlsx-Mutation_in_Australian_cohort-Gene_refGene
Caption: Supplemental dataset 4
Genes (1654): S1PR1, BPNT1, GRIK1, ASXL3, MED16, EXOC6B, ITGB2, NBEAL1, SLC7A9, CKMT2, BROX, PATL1, LRBA, EFCAB13, BSN, JKAMP, SPAG6, BDP1, PPFIBP1, PDCD6IP, CUL4B, CPEB2, TEAD1, TEKT4, SGTB, LALBA, ADGRV1, HSF2, PTPRJ, CFAP47, HTR1E, TRMU, CCDC15, ID1, RANGAP1, IL1R1, NRDC, P4HA1, TMEM243, BMS1, VANGL1, NEMF, ITGA1, CRYGB, RALYL, ERN2, FMN1, ADAMTS1, IGF2, MUC16, ZDHHC13, SEMA3A, SPTBN1, AKNA, GKAP1, PCM1, ZNF697, RSL1D1, CLTCL1, TTLL8, ZNF638, ITPKC, CPT1A, ROR2, ABCC1, UGCG, ABCA12, PHF21A, CBL, MAGI1, ACADL, SYDE2, CRACR2A, SIAE, PCP4L1, SMG1, GYS2, MRAS, NIPBL, GEMIN5, DDX60L, SLC30A9, FADS2, AP1M2, CRTAC1, LLGL2, LGALS14, TRIM55, PTOV1, SCRIB, ZNF519, RILPL1, ACAD11, AK8, ZCCHC18, WDR12, NRXN2, AVL9, GOLGA8M, OTUD4, LIMD1, CDON, AP3B2, GFRA4, HEPH, TDRP, DLX2, PIK3CA, MANBA, RALGPS1, DDX54, MED12L, SQSTM1, DCLK1, AGGF1, PTH2, AMOT, ABCC4, PCDHGB7, WDR70, MYOCD, COL12A1, TGFBR1, COL4A3, FRMD6, PPP2R2B, TTC7B, CBFA2T2, CDHR4, MYO15A, HUWE1, GSTA5, MAK, BRIP1, AP5M1, DDX21, PBXIP1, UMPS, PLXND1, BCDIN3D, GRIA4, CCDC112, HECTD2, CENPE, SMU1, PGM5, TOM1L2, DNAH8, PTMS, RORB, NDST1, SLC2A5, DMD, SALL2, KIAA1217, TRA2B, FIRRM, PIK3C2A, CSMD1, TESMIN, SLC25A14, ZNF462, PLGRKT, DAAM1, GAPVD1, CIITA, FAM227B, TRIM49C, SPANXC, ZKSCAN2, BCKDK, ZCCHC14, TNPO3, UGT2B10, ZNF608, ZBTB47, LAPTM4B, TIAL1, RHOT1, ANP32E, CCDC81, PCDHA6, MME, MTRR, STXBP4, GIPR, PPEF2, VPS13C, RBBP6, SLC38A2, CATSPERD, KPNA3, SYBU, PRKCQ, ZNF44, CFAP61, PRTG, JAG2, CSMD2, PDE6A, TXLNA, CSMD3, OR10G7, DSG4, PTPN20, RXRB, USP40, MDH1, FAM149B1, NR3C1, AHCYL1, GOLGA4, RABGAP1L, MFAP4, PI4KA, CD209, PHF6, NR5A2, PCSK6, CHN2, INHBA, SMARCA2, ZMYM4, MICALL1, NEK9, RPGRIP1, PTPRT, DPY19L4, DPY19L2, SCIN, CCDC149, WDR19, ASTN2, CUBN, TBCK, CPSF3, SGO1, PLB1, NHERF1, NDST3, NEB, DYNC1I1, WDR88, IRS2, VPS53, GPD2, NHSL2, EGR2, DISP1, ARFGAP2, TBL1X, SS18, ZNF106, SFTPC, LMOD3, RAB28, RYR2, RTF1, CALD1, PHRF1, RASA3, ADAMTS19, IFRD1, ADAMTS3, VPS13D, NBEA, ARHGAP26, DSP, BMP10, TNFAIP8, SCN7A, WNT11, RNGTT, GYS1, MAST4, SORL1, LETM1, FGD5, SYNPO, BICRAL, SHH, TPR, EP400, AHDC1, HYAL4, BEND2, OR4L1, DNTTIP2, PASD1, NOX4, ODC1, SOX6, GCA, TAS2R14, TGM2, PABIR2, COL5A1, JADE1, PPP2CB, MITF, LAIR2, SPEN, CCDC183, FAT4, CYB5R4, PRAMEF17, TTC3, KCNN3, CSNK2A3, CNBD1, CHEK2, EPGN, TOPBP1, ADH1C, GAK, CDK7, SFXN5, KLHL2, LRCH1, BBS9, DAXX, GRM7, CFAP20DC, CYP4A11, ALG10, SERPINA3, ANKRD44, PPID, CFAP69, CYP2U1, TRMT2A, CDH12, POGZ, AGO4, UBAC1, CPLX3, NCOA6, PBRM1, FAT3, DQX1, CTCFL, ALG12, SHANK3, ABCA13, YIPF3, AMER3, TP53INP1, KLHL27, ZNF506, DEFB131A, EHBP1L1, ATP23, ERCC6, SLC15A2, SLCO1A2, ESCO2, NOTCH3, URB1, TMEM185B, METTL14, DCST1, THUMPD1, BRDT, PKHD1L1, ADAMTSL2, ZBED5, OXSR1, KMT2D, ADGRF5, TRPM3, CYP2B6, APLP2, NNT, SPTAN1, PRPF8, ARHGEF12, ALG10B, HOXC8, HELQ, SCAPER, DIS3, ZNF326, NUCB2, HECTD1, WASHC4, CDCA2, MLLT10, CLEC17A, MIOS, VCP, GPR137C, SEC31B, MEIS2, RPP40, EVA1C, ZNF304, ADAM30, SHANK2, NUP62, TIAM2, SIRPA, SV2B, PDS5B, MED14, STX1A, PRIM1, SMARCA4, KAT8, PDK2, E2F8, TOP2B, FUBP1, NISCH, RBPJL, TTC14, ELMO1, ASPHD1, TMEM254, MYO6, FGF2, RYR3, ERC2, SETD1B, GEMIN4, RNF39, BARD1, ICE2, MIEF1, IL16, TERF2, ZNF33A, OR4M1, TMCC1, ECT2L, DDX27, CNTN1, EYA1, SDHAF2, ARL4A, SLC7A7, SEC61A2, NOLC1, LRRC37B, PTPRG, GALK2, MED28, DSC3, SLC33A1, SMC1A, RGPD3, DNAJC16, ZNF789, KIF5B, MRGPRX4, STAG3, MTMR6, KIAA1614, TMC5, GLOD5, ZFR, NEK4, G6PC2, EXTL1, RSBN1, PELO, CPED1, RPN2, LCMT2, TAF15, WDR75, GFM1, MKI67, RBMXL3, DNAJA3, BAZ1A, NKTR, DNMBP, SREBF2, SRSF6, EPB41L2, ZC3H4, SUZ12, PELI1, DDX55, ARID4B, KCNT2, PI15, TRMT44, AMD1, SHPRH, RRS1, ENPP7, SPDYE4, UVRAG, ARMC1, NOP14, XKR5, NAB1, CNOT1, ECM2, CEP295, CPLX2, TSNARE1, WASHC5, GABRR1, TWSG1, NRG1, MED23, POTEM, RASGRP3, USP32, SESTD1, ZNF439, ZNF160, ZC3H15, ATP6V0A2, HIVEP1, CEP162, NUP43, IDH3A, ARFGEF2, ADAM20, FNDC1, TEX26, MDK, RAB32, LYPD3, CDC16, DDX19A, SF3A1, CADPS2, ATP2B1, PFN4, PTPN22, KRT33B, LIMCH1, BCORL1, KASH5, SNAPC3, CRYBG3, ZFX, GTF2F1, ABHD18, DIP2B, RBM22, ANKIB1, OR52A5, ASXL1, NEK5, CLN8, ZFR2, ZNF599, UTY, SLC25A15, IFT57, GAL3ST2, TSNAX, NAA15, CRACD, PDE3B, UBE2A, UBE2W, GIPC2, FARP1, ZNF609, SERTAD2, CYP1A2, BAIAP3, FLNA, OS9, THSD7A, ZFHX3, SERPINB3, CCDC171, NFX1, WWTR1, TOX, ADAMTS17, BRINP3, RANBP2, ADCY1, NIFK, GLRB, RB1CC1, DDX3Y, SCFD1, ZBTB37, ADAMTS12, CDC42BPA, MED13L, MYL12B, C16orf96, NCK2, ESRP2, FREM2, PUM1, BLTP2, TTC21B, XPO4, ASAP1, ATXN2L, DBI, CNOT7, CECR2, EFCAB6, MPEG1, CTAGE6, WWC2, DYNC1H1, CPXM1, FRG1, F13A1, NLE1, MRPL42, TMEM184C, NCKAP5, COL3A1, MYT1, TBC1D32, PDK3, RNF103, REG1B, SUPT6H, AGAP9, RBM15, ATP8B3, NUP98, IRAK4, KRT38, RAD23B, PIANP, CPS1, EDRF1, AANAT, EDN2, CHD6, KCNN2, GARNL3, POLR1D, EIF5B, LGI4, FYB2, HFM1, NGF, DST, PVRIG, KALRN, TTC8, PCCA, TXNIP, SYCP2, KCNMA1, TRRAP, DICER1, PCNX4, PIBF1, ZYG11B, KIF6, SERPINA4, MAGEC1, CCDC61, SURF2, MBIP, NRXN1, CCDC30, HNRNPA1L2, PUM2, CLVS2, BCOR, CNGB1, TMPRSS9, COL27A1, FGFR4, CALCR, ARFGEF1, KCNH5, RPS13, TONSL, RECQL, SNRNP40, RXFP2, DHX34, NGFR, KMT2C, CERT1, SOX15, HMGB3, GGCT, KIF13B, ZNF705G, ATN1, DNAH2, CCNT1, GPR35, AGBL5, RIPK2, MYBPC3, VPS39, ZBTB33, BRF1, MUC19, CCDC158, VPS35, SETD1A, ZNF784, TNXB, PPIP5K2, BMP2K, MRPS31, PTPRB, GRIN2B, MORN5, CENPS-CORT, TRPC4, SETSIP, POTEC, TOX3, CUL3, NASP, ARHGEF17, C1orf21, ROBO2, ETNK1, ZNF521, GRAMD1C, SNX18, COL13A1, WDR76, SERPINB7, GNA15, MRC1, GLYATL2, RAPGEF6, ZNF449, RARG, DOP1B, WDR90, INPP5F, ZNF860, DTX3L, VPS13A, FAM177B, SLC30A2, PKHD1, OCM2, STAT4, PKD1L2, PRAMEF11, DNAH7, H2BC12, RAB24, ATM, OLFML2A, FSIP2, ADH1B, FOXF1, HS3ST2, CHRNA3, GRID2, ACP1, EXOC4, ACTR6, TTLL6, FOXN3, ZNF124, PTPRF, EIF3E, TMEM63A, CUX1, CDK19, NECTIN4, TPTE2, FSAF1, ADAMTS9, SLC16A4, DNAI4, SLC9C2, DAW1, ENTPD6, EPHB2, EXOC6, TIMM9, SYN2, B4GALNT2, BAG4, USP47, PRAMEF15, EML2, YAP1, KLHL11, COL14A1, RBBP5, MLH1, OR10A7, DUSP2, BMX, FANCM, ARK2N, GFRAL, ANKRD31, AFF1, ANKS1B, MTUS1, PSMA1, ALK, COL6A6, CASP9, TBC1D10A, DYSF, GFY, ALX1, SIPA1L1, RRP12, ZAN, CCDC144A, SNCAIP, FGFRL1, CDSN, ASH1L, CCDC82, ADAMTSL1, SLC25A13, CLOCK, PLAG1, CD46, DSG3, PEF1, SLC29A3, FHIP2B, OR10R2, CXXC4, STX2, RASGEF1B, TAS1R1, NOS1AP, FRG2C, PPIL2, NFATC3, KRT7, ARMC3, NPC1, NCAN, ASXL2, TMEM132E, DCAF6, SLC6A12, TTN, FREM1, CENPT, CRPPA, MAGI3, PARD3, USH2A, MARK1, P4HB, SRPK2, CCDC8, MYO18B, KDM4C, NKAP, GOLM1, EPB41L3, WWC3, TRIO, NSA2, VWA3B, CHD9, ACTG1, OR7C1, SPZ1, DOCK7, PKD1L1, DUOX1, CBLL1, FDFT1, UAP1L1, JADE2, TMC4, KBTBD2, MAP3K20, RUNX1, NLRP5, ELAC1, CPA5, TMPRSS11A, ARHGEF10, DYM, SLC22A1, BTBD7, OR12D1, NEUROD2, LRRC70, NEGR1, ACVR1B, FRMPD3, ZNF268, GATB, FAM111A, ACER1, DRC2, FTMT, ABL1, PTPN23, COL4A4, NFE2, RFTN1, DBR1, DENND2B, CHD3, FZD2, ROCK1, STX18, SUPT4H1, AGAP2, NPNT, CMTR1, UHRF2, RBM10, MTX1, FOXC1, SLC6A18, NOB1, GOLIM4, NPHP1, SPATA31C2, OMA1, MED1, ZNF675, NUP188, RNF38, COL5A2, H2BC21, UBE3B, CNOT9, SERPINB4, PLCB1, QRICH1, NCAM2, TSR3, GPATCH11, UGP2, KBTBD8, PCDH11Y, ATP8B1, NCDN, CARD14, EFHD1, SARDH, NBPF26, CRB2, EMB, LRRC37A2, NECTIN3, ATP12A, C8orf58, KDSR, NOVA1, CHD8, CCDC73, PLEKHG2, TRAFD1, DDX46, HIRA, MTREX, TRIP11, PDGFRA, MTCL1, ACSL3, NDUFB6, SAXO2, ALDH1A3, CHD7, LARP4, THRB, DERL2, ALPK3, SNX19, MIER3, KLHL34, CUX2, VEZT, NUP214, IPO9, EEF2, MTBP, VPS35L, NUTM2A, FAM133A, ATP13A3, UGT2A3, SUPT20HL2, OAS2, INTS6, BNIP2, TSC1, HOXD10, NLRP13, MAP3K2, LHX8, MRPL45, MYH10, NFATC4, ERMARD, LILRA6, KIF24, ZFC3H1, UGT2B28, OSTM1, SETD2, SAV1, CNTLN, SPANXD, CMPK1, SLC1A2, APOF, FBN2, OR7A5, HMCN1, C2CD4D, HELZ, MMP10, RPTOR, AFDN, ANP32B, SBF2, MYLK4, CCDC83, ARIH1, ATP1A3, PDZRN4, CNNM4, FRYL, DTX2, DDX42, INSM2, NIBAN3, PKP4, ANAPC1, DCLK3, DPY19L1, RERE, HJURP, KRT16, MPZL3, TBC1D5, TTC39A, AP1S3, SVEP1, TRAPPC10, EGR1, WDR54, TRPA1, TRIM24, PLXNA4, ZNF652, BTN3A3, WNT2, SHANK1, PDX1, KLHL17, ARAP2, TUT4, DNAJA2, KIF3B, RFX1, SERINC3, ITGAV, SLC22A25, MAP10, WDSUB1, TMCO2, ZFP42, NDUFB9, RARB, SYNE3, EXTL2, GUF1, GNE, SCYL2, TUBB4B, TINAGL1, CNTNAP4, CNTN5, ANK3, TRIM64C, SAXO1, NOAZFP, PLCG1, PCDH10, INA, VPS33B, NEO1, POLR3GL, SEMA3B, DCHS2, LRP2, PTDSS1, DNAI3, SPON1, MGAT5B, RBM6, PCLO, SMDT1, DHX57, MYO10, TTBK1, DLX4, MCTP2, GSTA1, RERG, CHIC2, THG1L, ZP3, VPS9D1, PDE10A, SMAD7, HES3, RIOK1, SI, SSB, SERTAD1, INTS2, FLNB, M6PR, FRMPD1, DLEC1, COL6A1, RC3H2, NUP205, KRT10, MMS22L, NALCN, ATP5MC2, THBS4, LRP1, USP53, KMT2A, SAMD9L, LRPPRC, TCHH, SLITRK5, PID1, ADAMTS13, TFAP2D, TMEM161A, CEP170, SLC17A5, AASS, MYO16, PLEKHG5, ADGB, PAXBP1, RD3, SEL1L2, GIGYF1, ABLIM1, GPAT3, PDPR, PGM2, MYCBP2, SAAL1, CLCN2, GSE1, FUS, TNRC6C, FNIP1, POU3F1, KHDC4, DACT3, PTPRQ, SUSD4, ZNF507, MPV17L, TNIP1, SP4, LRP10, FOLH1, FBF1, WASF2, TRDN, CDK1, FSTL4, KISS1, VWA8, NANOS3, SULF2, CBFB, ARG1, SFTPB, TBC1D16, LINGO2, TMEM123, TENT4A, ABI3BP, SLC25A5, ACSS1, CELF4, CYP7A1, TRAF2, COL24A1, BOD1L1, TDRD1, NBPF14, PGBD4, C10orf90, TXNDC16, CALU, USP7, KDM2A, NAV3, SIX3, DRC7, CUL1, TRIP12, INPP5A, WDFY3, KCTD18, PHF8, ATRX, ZDHHC8, DNAAF8, MTA1, NCOR2, LEKR1, UBE3C, CD99L2, TAF1, F8, RABEP1, EIF4G1, ADAM2, DCAF12, PRSS1, MYT1L, H4C5, C17orf78, GPAM, SHISAL2A, MEP1B, COLEC12, GRM1, TSPAN4, COL4A1, CEPT1, PROS1, TEX15, LSM14A, MTO1, QTMAN, MGA, ERBB4, EPPK1, GADD45GIP1, LIFR, UBA6, GC, ZNF264, RNF111, DEFA5, TACC2, NALF1, ANKLE2, UBE3D, VPS13B, ARHGEF40, STAC3, WDFY4, ZMIZ1, TERF1, SLC2A14, PRKCI, NRK, NAPRT, TIGD7, YEATS4, PRKG2, SSH2, NDUFAF6, CIZ1, FBRS, OSBPL1A, CFHR3, GAL3ST4, PNISR, MAP3K15, IL33R, MPG, CARD11, RNF5, VN1R4, XAF1, MRE11, PHACTR1, ATP11C, GAS2L2, OR1L4, CELA3A, ENAM, TRIM64B, CST6, USPL1, CCDC38, RIBC2, XPO1, TXNL1, MAP7, CACNA1E, ANKRD62, SLC3A2, PHLPP1, PTPRN, SRRM3, SLK, ACSL1, TERT, PTCH1, N4BP2, RNF213, R3HDM2, TTBK2, SDHAF4, SF3B1, TUT7, PPFIA3, ADAMTS10, GTF2IRD2B, LRRC30, BLTP3B, OR13C5, TAPT1, BIRC6, ARHGEF6, PRRG1, OR4K15, ATP9B, ACIN1, PRDM2, LATS2, GAD1, ZNF236, TRIM49B, RRP15, MFSD6, BORA, PIWIL4, HERC2, PPP1R12B, CDC37L1, SUPT16H, BAZ2B, FAHD2A, ATP8A1, OR51F1, CSTPP1, PCDH20, CWC22, ARMCX3, EMILIN3, HERC4, TNRC6A, MAPK6, LAMA3, GRAMD2B, SCNN1B, DRG1, PDE6C, BBOX1, PFKFB1, OR5D14, XKR4, ERVFRD-1, ATAD2, PRKDC, RRP8, HERPUD1, MYORG, STK38, CDKL1, BMPR1B, TBX5, NOMO1, NSUN6, ZNF341, CDHR5, INTS6L, WHAMM, RFPL1, MIB1, THOC2, DNHD1, SOX11, OR2C3, ATP2C1, VEGFC, KIAA0319, TCF20, ZNF526, SMAD4, PLCB4, IDE, TMEM72, SNX14, AMFR, IFNGR1, PDIA4, GLS, MCM3, DNAH5, CLSPN, APPBP2, COQ5, SLC9A2, ZGRF1, UTP3, PBK, TANC2, NAA16, CHRM2, TRPM5, NCBP3, OR2M7, AASDHPPT, ITGB7, KDM3A, FAT1, XRN1, PCDH15, TTLL9, INTS4, WASHC2A, HOXA2, KIF27, LMBRD1, CACNA1H, TICAM1, PPM1G, LAMA2, RBM20, APP, RB1, TASOR, NPHP3, MYOM2, RIT2, PNLDC1, FBXW10B, MAVS, ADAM17, NFASC, SLC16A14, KRIT1, CACNG8, HIBCH, DOCK1, DENND5A, HMG20A, GJC1, SSTR3, CASQ1, GATA2, CACNA1B, DIS3L2, CCDC150, ANKRD50, RPS6KA4, FRY, ZNF407, TPH1, DNAH9, PPP1R3C, TRIM48, RSPRY1, SCGN, GOT1, PI4K2B, APBA1, CT45A10, TSGA10, PALM2AKAP2, CEP76, ADAMTS15, CYP2A6, ATG2B, CASP2, GOLPH3L, SLC3A1, DALRD3, PCDHA3, SLCO5A1, PODXL, DHRSX, CATSPERT, RGPD4, TFPI2, NHSL1, STXBP5L, ZNF511, TAS2R10, EXOSC1, STBD1, ROBO1, POLR1G, USP51, TECTA, CCNL1, RSBN1L, PSG7, MBTPS2, LRRC3B, POLE3, PSG9, COPB1, MYH8, DCTN2, STOM, SMC1B, TMEM132D, MSMO1, LPA, CYP20A1, PDS5A, TAOK2, ERBB3, ABCD3, SS18L1, SWT1, EIF5AL1, LUC7L3, MTMR14, PHYHIP, CNTRL, ANAPC5, TM2D1, CFAP36, PALB2, CLHC1, NT5E, FER1L6, FOXD4L4, POLD1, AZI2, FER1L5, MYO1E, GPR149, BEND6, TPCN1, MYBL2, ARL5B, TRPM7, CHD5, ARHGAP11B, SANBR, KAT2B, KRTAP26-1, MTHFD2L, VPS8, PTTG1IP, TMPRSS11D, RASAL3, STK24, ALDH16A1, LMOD2, CAMSAP2, PAX1, PLD1, BACH1, GJA1, RBM3, UBE2D3, RAB3B, MCM3AP, TIMM23, APPL2, MEGF11, MTNAP1, OR8H1, ASCC3, MAPK15, CATSPERE, KIRREL3, KIDINS220, CLCA4, TM2D2, CLCNKA, CLASP2, CSPP1, NFATC2, PRDM10, SPATA22, LYSMD1, SMC2, PIEZO2, POLA1, RBM15B, DOCK3, PRPH2, UNC93B1, IRX6, AOAH, CYSTM1, CCDC74A, KAT6A, RABL6, CHST15, TOX4, LAMP3, ANXA8, MCF2, MPP4, SP8, ANHX, AP4E1, PDZD2, EI24, GIGYF2, MAGEA1, ZNF556, TRPM6, ATR, ITCH, SMARCC2, XKR3, LETM2, PLPPR4, HEATR5B, HAO2, USP24, HVCN1, GRK6, CAMK2B, AK5, ZNFX1, DNAJC9, RAG2, JAM2, PKN3, CDH18, TCF21, UBP1, THUMPD3, PRPF40A, ZNF354B, SPIDR, KDM6A, SLC26A7, SLC25A4, COLQ, CLINT1, PRKCE, INTS5, POSTN, SRCAP, CSDE1, SENP5
